Paper: PMC7010799
Source: Rummagene, which extracts columns of genes from supplementary tables. Genes are given as human symbols even where the study used another organism, and not in the table's order.

Column: 41467_2020_14584_MOESM4_ESM.xlsx-Exp2_ProteinGroups-Unnamed_20
Caption: In prior studies, we reported that a hNAA**1**  Supplementary Data 1
Genes (2421): TUBA1A, NUP155, CTPS2, SAP30BP, P3H1, DHX57, SEC23B, SFXN4, DUSP23, RBM17, VASP, DIMT1, PDHA1, ISG15, SMARCA4, TPX2, MRPL4, MCAM, RLIG1, CUL3, CIRBP, MDH1, TIMM13, MRPL47, C1QBP, ACP1, OSBP, WDR47, RRBP1, PALLD, RPS20, PALM2AKAP2, LSM4, MTHFD1, F8A1, MYLK, RALA, TMPO, PMPCB, RANBP2, DHX9, BAG4, SERPINB5, CIT, HEXB, PSMD1, TALDO1, HLA-A, HDAC2, CBFB, NDUFA5, SNRPD1, RHOG, ANTXR1, PRKAA1, RAB5C, YWHAQ, SCPEP1, EIF4A1, HSPA5, H1-5, TSLIG3A, GTF3C5, PPP1R13L, NSDHL, DDX50, ALKBH5, SMU1, CFAP20, HTATSF1, AGPS, ADSL, GRWD1, CYC1, TPM1, IPO9, SMARCAD1, DNAJC2, PFDN6, NUDT5, GCN1, TM9SF1, AKR1C2, CDIPT, RERE, SYPL1, POLR2L, RPS4X, SUGT1, NNT, UCHL5, SACM1L, CAPZA2, STOM, RBM28, CHCHD3, CTNNB1, CCT4, GYG1, RPL35, ANP32E, COL18A1, POLR2B, ANLN, THOC6, UACA, GATA6, HNRNPA0, TMCO1, CHTOP, S100A11, NUCB1, LRRC59, HSD17B11, HLA-C, NOLC1, AGO2, TCF25, CASC3, RPS15, UGGT1, GNB1, S100A4, NSUN2, FAM91A1, EXOSC8, DHX8, TOMM20, ADD1, WDR6, PFDN2, RBM15, RBX1, PCDH7, PCNA, CDK1, ATP6V0A1, ERP29, CPM, MRPS14, ECM1, PON2, DDX27, CWC15, GNAI1, ARPC2, CPT1A, WDR70, PTMA, ANXA6, KIF5B, RRAS2, DBN1, PA2G4, RUVBL2, SLC46A2, ATRX, THY1, METAP2, RAP1GDS1, FHL3, SSB, NADK2, TBL2, LAS1L, HDGF, SMARCAL1, TMEM201, RTF2, TUBA1C, FBL, DNM2, CAPZB, MYBBP1A, SDF4, EXOSC6, PLOD3, MYG1, RAPH1, RGS19, SHTN1, FBRS, SPRYD3, ETFA, GBE1, SYNCRIP, MVB12A, CTNNA1, GIGYF2, POP1, EPRS1, TMED9, SRSF11, VAPA, DAB2, AURKA, G3BP2, PSMA5, ARPC1A, UBAP2L, ASPH, ACTG1, CNOT1, PURA, PDGFD, RRP1, MCM4, ERH, NEXN, RNH1, DPYSL2, PTBP1, SMC4, RPS3, KLC2, CCT6A, XRN2, TUBGCP3, SH3BGRL2, COIL, GNAQ, MAT2A, PPIB, TPD52, NOB1, MDH2, DPM1, COPS8, SSR4, TFB1M, VCP, SPATS2L, GTF2I, VTI1B, DRAP1, OGT, BCAP31, HSPG2, STRAP, TFEB, UGP2, ATAD1, LAMA4, ACTL6A, FH, NCBP3, MAP4, ITGB4, SF3B6, GLS, CSTF1, PURB, PSMB4, MITF, TRMT1L, TMEM258, TGFBI, GID8, VTA1, HSPD1, MRPS9, CKAP4, DEK, H4C1, CISD1, TMEM43, FKBP1A, TARDBP, MTMR2, AATF, RBMS1, HAT1, MRPL17, CLIC1, PBK, CHD4, KIF23, CD63, DARS2, DDX47, ZC3H15, DNAJC13, REEP4, CEP295, SAMM50, GNG5, C1orf174, ANXA3, MACROH2A1, BASP1, VDAC3, GNG10, MRPS6, CDC20, RFC2, ACOT9, SNRPD3, TP53BP1, POLR1B, MRTO4, TFAM, SRP9, CANX, UQCC5, BOP1, PPP2R2A, CAV2, HK1, DDOST, GAPDH, MTOR, LETM1, MCM7, YBX1, OSBPL3, IARS2, CDK7, GSR, FLII, PHF5A, MCCC2, LSM3, RECQL, MAP7D1, VPS4A, VPS26A, COL4A1, MYC, DNAJB12, PSMB2, COPS7A, MARCKSL1, CALU, KIF14, PFN2, MRPL22, CCDC124, COLGALT1, ACAT1, DMBT1, CD58, PRMT1, LANCL1, PSIP1, ERGIC1, ALDH7A1, FOLR1, EMG1, RPL8, OXSR1, KEAP1, DAZAP1, UTRN, H1-1, CCNY, LIMS1, CTBP1, OAS3, SCRIB, CAPNS1, PEBP1, DROSHA, RRM1, KPNA2, TXNDC5, POLR1G, PALM, RPS24, SRSF1, DTYMK, SSBP1, ETF1, CCDC47, TOP1, SNAP23, ADRM1, GLOD4, XRCC5, AHNAK2, GLRX5, COPS5, TARS1, PPIL4, ATF1, ZW10, PELO, PSMC5, RAB27A, ANAPC1, MATR3, TUBB, PTGES2, PLEKHA5, NUP188, TOP2B, DR1, PRKAG1, POLD1, TSG101, CDK5, UBE2S, NQO1, TMEM109, SLC25A24, MYDGF, QKI, COPE, EDC4, PRP4K, MPRIP, SEC24D, ANAPC7, MKI67, SEMA3C, RAB14, GTF3C4, ATP5F1A, PCBP2, HBS1L, PRKDC, TSN, TNFAIP1, HSPA8, AP1G1, URI1, HP1BP3, ALCAM, ATP1B1, WDR11, STAMBPL1, CDC42BPB, EFTUD2, NDUFA6, SF3B3, LMNB2, DDX21, DST, WDR74, SLC16A3, NOP58, PSMD3, FKBP2, SLC35B2, ATP13A1, AK1, ARL1, AK6, AAR2, ICMT, SPTBN1, S100A6, BTBD9, NCSTN, ACO1, PITHD1, SRP54, ITGB1, JMJD6, IDH3B, PKP4, RTN4, PDHB, RBBP4, ATXN2, PDLIM7, DNAJC9, MRPS7, KALRN, IGF2BP1, PPIA, SNU13, XPOT, XPNPEP2, PAICS, ATP6V1A, PGM1, PFDN5, BTBD3, IQGAP1, CFL1, TSPO, TBC1D10B, HNRNPA3, PRPF40A, PTPN1, LTA4H, CLPX, PKM, EFHD2, GRB2, PSMC3, TWF2, PTGES3, VAT1, PSMD13, RBM27, SRSF3, SSRP1, SF3A1, STT3B, SREBF2, UBA2, RNF20, AKR1C3, PEG10, VPS37B, WDR5, HARS2, NOP10, C8orf33, INPP5K, HCFC1, MAP2K3, CSTF3, MRFAP1, TUBAL3, CDK5RAP1, PRAF2, ATP5PO, U2SURP, ARPC3, HCCS, DHX30, BLVRA, SPAG1, SRSF2, PRPF4, APEX1, EEF1E1, PMM2, RRP9, PLEKHG3, REEP5, TOMM6, S100A14, TPM4, GNAI2, CYB5B, TBL1XR1, ABCF2, H1-3, RPL36AL, RAB11FIP1, SUB1, PSMD4, CALML5, CTSA, ATP2A2, NAA10, MIB1, IKBKG, SAMD9, HDHD5, FAM120A, THOC1, NUP133, EEF1D, ZGPAT, SRP68, DIP2B, CHMP4B, DDX42, POLR2H, SNAPIN, ARPC5L, SMOC1, MSLN, SUPT6H, COL4A2, SNRPC, NDUFS3, XRCC1, PGD, STX10, TCIRG1, ATP1A1, STAU2, NAA15, VWA8, PC, PDLIM1, USP39, GGCT, KCTD10, LAMC1, PDS5A, SORBS2, VBP1, BZW2, MRPS5, MARCKS, MRPL16, SRSF7, NFIC, LARP1, GTF2IRD1, MT-ATP6, RPL18, EIF5, CCAR2, TRMT1, ELP1, ARGLU1, DNAJA3, LGALS1, SNRPA, WARS1, TPRN, KYNU, JUP, CDC123, PLAA, GBF1, HSPE1, NCAPG, PLIN3, DPF2, PCLAF, RARS2, LRCH3, KLC1, CCAR1, PSMD6, RRP1B, PHKA1, PSMA4, IQSEC1, PES1, DDX18, RPL6, WTAP, RPL28, MYO1B, TXNRD1, CSNK1A1, SRPRA, WDR75, GSN, THOC3, RANGAP1, PRRC2C, GPI, BMS1, PLCD3, EBNA1BP2, TECR, PIK3R4, RPS15A, SRM, PPT1, KBTBD4, DNTTIP2, TWNK, ADK, RPL27A, TMOD3, PSAT1, TCOF1, NDUFS1, AIMP2, UBTF, ITGA3, DDX10, HYOU1, PLAUR, LARP4, BOLA2, CORO1C, LGALS3, CSNK2A2, MRPS28, TSLIG3B, ALDH3A1, AFG2B, ATAD3A, RAB7A, DHX37, DNMT1, MGST1, BTAF1, ALYREF, SPAG5, CLTA, UNC79, RPL31, PSMC4, EPB41L4A, VDAC1, SNTB2, YIF1A, CRTAP, ACAD9, PAIP1, MSH2, NNMT, CD2BP2, SPECC1L, MAPK1IP1L, HSPB1, TNPO1, CLPTM1L, DHX29, EFR3A, HMGN1, ELOB, COL3A1, PSMD8, SMARCE1, KDM1A, DDX46, PPP6R3, SRP19, GNAI3, PPP1CB, PRKCA, PPP1R14B, VIM, MGST3, SNX1, ANXA11, ARF5, PIH1D1, RMDN3, IPO5, TNC, MT-CO2, UBE2G2, PPP1R12C, POLR1C, RPS23, ACIN1, SMARCA5, GLRX3, KCTD5, SLC38A5, RAB18, RPSA, RPL3, PDCD4, DNAJB2, NUBP2, FN1, FABP5, ZMPSTE24, C12orf57, BCKDHA, DLAT, RPL32, NOL9, WDR12, IER3IP1, GULP1, GSS, RFC4, GIPC1, GTF2F1, CSNK1E, RBPMS, SOD2, SLC25A13, FAR1, RCN1, SYNM, RBM26, RPL23A, UBR4, PSMG1, TOE1, TARS2, PSMD5, TPI1, ARHGDIA, SCAF11, PGRMC1, PPME1, NID2, POR, SLC25A3, RPS27L, RPL14, CALD1, NPM3, SPCS3, EGFR, DAP3, LRRC40, PHIP, GALK1, HSPA4, SFN, TPT1, HNRNPA2B1, SPOUT1, SDHB, S100A10, DRG1, ANKRD28, CUX1, CACYBP, KHDRBS1, MORF4L2, RPL12, RPL27, WDR43, PSMC6, KARS1, PSMC1, EIF4E, DHRS7, RAB21, UCK2, ACAT2, ZNFX1, RMI2, FKBP8, PODXL, TCP1, PRDX3, PLS1, TBC1D24, MYO19, ASNSD1, HEXIM1, EIF3F, NAPA, PRKAR1A, TUFT1, FASN, TFB2M, MSI2, UBE2M, ACTBL2, PYM1, RIOK2, LUC7L3, INF2, SQSTM1, FIP1L1, TM4SF1, GEMIN4, RUVBL1, CPNE1, SEC22B, SLC16A1, MAX, ARL2, ETFB, CORO1B, MCM6, IPO7, ABCC1, CYB5R3, NEGR1, DHCR24, RHOF, KIF20B, ARPC5, BCKDHB, PSMB6, ATP5F1C, ERLIN2, RPS19, PSME1, CEP44, IGF2BP3, RER1, SNW1, GEMIN5, UTP15, ACOT13, TUFM, ACTR3, ABCE1, MRPS31, ILK, CEBPB, NUDT16L1, YTHDF1, FAM149B1, GFPT1, WRNIP1, AAAS, TNS4, ECHS1, GTPBP1, CREB1, KLHL12, KIF2A, ATG3, APEH, HNRNPH3, AP4E1, MVP, TRIM28, SART1, CTSD, BAZ1B, YTHDC2, ERLIN1, TIMM50, EIF3I, CDKN2AIP, ALDH9A1, GSTO1, USP7, TRMT112, BSG, PSMD14, MTAP, DDX56, RPS27, AHCY, IFIT2, PSMB8, SRSF9, MAK16, LMNB1, RPS21, PSMC2, USP15, OXCT1, OTUD4, GSTP1, ZNF326, RFC3, RPL37A, SPTAN1, MRPL54, FOXK1, MRPL14, DCD, EIF3G, CPS1, NOP14, SNX9, DDB1, TCERG1, PPRC1, RBM3, HUWE1, BST2, CNN2, PLD3, SURF4, LSM8, SEH1L, RAD21, CDKN2A, ERO1A, STUB1, ERAL1, LOXL2, YTHDF2, SNX8, ZNF638, TOP2A, TPP2, MRRF, PTGES, COA6, LRPPRC, TYMS, TCEA1, MPDU1, CDC42, OTULIN, RPA3, COPZ1, PMVK, PIP, PCID2, UBA1, CCNB1, ATP1B3, PPFIBP1, ACTR2, COX5A, RFX1, PNO1, ATAD3B, PLRG1, RPL7A, SAP18, TK1, BTBD6, SLIRP, SRSF5, PLCXD2, FXR1, MYCBP2, SEC13, POF1B, DSP, H1-10, PNN, NUMBL, EWSR1, MACF1, SRP72, MTCH2, RPS14, FUBP3, ALG1, ELOC, IDH2, PPP4C, LAP3, LYZ, CBX5, RPS3A, CERS2, RAE1, TRIR, ZRANB2, TMEM165, RPL10, ALDH18A1, RPS16, ARF6, EPM2AIP1, FOXRED1, RAB11FIP5, STXBP3, RRM2, ZNF622, RPS12, RCN2, SEC63, GDI2, HNRNPM, AIFM1, ARHGEF1, PIGT, EXOSC10, RPL30, MRPS22, PRPF3, FLNC, GRN, OTUB1, POLD3, FECH, UBAP2, CDC42BPA, RP2, PDIA3, NAF1, COPG1, NDUFB5, CCN1, ZC3H18, PPA1, TSFM, PRDX2, HNRNPAB, HPRT1, GTPBP6, OSGEP, SEC31A, ARPC4, MRPL11, RARS1, TRIOBP, MICA, CGGBP1, ACSL4, RNMT, UHRF1, IPO4, PTCD3, RFC1, PPL, UPF3B, KHSRP, EIF2A, PAFAH1B1, IFIT3, ARL6IP4, AZGP1, SERPINH1, GNL2, NMD3, SLC1A5, HDAC1, CAPN2, PCBP3, EIF4H, S100A13, GSK3B, GTF2H4, NDUFB11, U2AF2, AP2A1, CTBP2, RBM10, MRPL38, PABPN1, GALNT3, LAMTOR4, LBR, NCKIPSD, MTPN, MAGOH, ARL6IP5, TPR, RPL29, COX7A2, AHNAK, PARK7, LDHA, LIG3, SRRM1, TUBB3, TRIP12, ATG4B, KRT18, CLPP, PALMD, ATP5ME, RPS2, HEATR1, S100A8, MECP2, NID1, LPCAT4, NOL11, CYFIP1, MISP, GRHPR, NAV1, CS, SNRNP200, YWHAG, COXFA4, TCAF1, RPS25, CAV1, PLK1, METAP1, SNRPA1, ACBD3, BTF3, HSDL2, CLU, SH3GL1, DCAF7, RAB34, TOR1AIP1, CACNA2D1, NEK7, FARSA, ACTN4, ENO1, OSTC, NFIA, ESYT1, TMX1, RPL21, ZFR, CNOT12, ABCD1, CASP14, B4GALT5, PSME2, MAN1B1, NUP98, APOL2, CEBPD, UTS2, VPS16, CNOT9, SNRPD2, MAGED2, HSPH1, KIF22, PSMB1, DDX41, RPLP1, ANKZF1, TGM3, STK3, NUP85, FTH1, STAT3, SBDS, LSM12, ACLY, CISD2, L1CAM, APMAP, DIABLO, CDK4, TKT, MICAL3, FASTKD2, PELP1, GLO1, COPB1, POLRMT, SGPL1, PRPSAP1, TAF15, EXOSC7, HNRNPUL2, PCM1, NUP93, BAG3, RPN2, ACTR1A, SERBP1, OASL, MYCBP, SAFB, FRG1, MFN2, SRI, ABCD3, AP2B1, GPRC5A, MTPAP, SF3B4, NBN, APTX, TXNDC17, CSNK2B, GBA1, ACADM, NAMPT, MYO6, EIF2B5, DDX39B, AFF4, RPP40, TBC1D2, BLM, GNA11, HSPA9, RPL24, NIPSNAP1, MAGOHB, MTHFD1L, PLP2, TRMT10C, IGBP1, SVIL, ADD3, SEC16A, LGALS8, VPS29, NUP160, MRPS25, FBXO45, VDAC2, PGP, MIF, OSBPL8, IKBIP, RSF1, PITRM1, LUC7L, DDA1, SLU7, GPN2, KHDRBS3, PLXDC2, KPNA3, GPX8, OXA1L, RPL9, IQGAP3, DYNC1LI1, SLC25A4, DDX49, SIPA1, CD109, HNRNPU, CELF1, PROCR, CRIP2, LANCL2, DSG2, POP7, VARS1, PSPC1, SRP14, SLC25A5, PPP1CA, CAVIN3, TINAGL1, NDUFB4, TMED7, DDX17, PFKM, SREBF1, RPL4, NONO, SERPINB12, GADD45GIP1, FAU, ZNF598, FHL1, GAS2L3, NCBP1, DYNC1I2, GCLM, SELENOI, TMED1, PPIH, NDUFB9, FHL2, FNDC3B, PAF1, CEP131, DHX36, SLC27A2, PHAX, SCAMP3, CLPTM1, EHD2, ANXA1, HNRNPDL, FUBP1, CHORDC1, MRPS10, NOSIP, UPF2, PLOD1, DERL1, PDAP1, TBC1D4, FKBP3, PYCR3, ABCB7, FBXO11, EIF2S2, SQOR, SF3A2, RCC2, HNRNPF, ADSS2, LYN, MTX2, SON, TJP1, P3H4, PARP1, PLEC, PRKAR2A, RFC5, ACTB, CAST, PRDX5, SUPT16H, ANPEP, SRRT, DARS1, RPL36A, HMGA1, SNRPB2, RSL1D1, DNAJC7, PAK1IP1, FARP1, CCT8, XRCC6, TRIM56, CNBP, CHERP, AHCYL1, COL1A1, TMEM11, NOP16, CNOT3, NLE1, PRRC2A, NAP1L4, PCNX1, SKP1, SPATS2, RPL23, S100A7, PTPMT1, ALDOC, SNRPF, NDUFB10, NAT10, SRSF6, GLYR1, NUP214, AKAP8L, STOML2, PTCD1, ACACA, TRPS1, MYH11, GNL3L, GNAO1, FKBP4, TRAP1, PYCR2, RAB32, DNASE1L1, GPHN, CFL2, RPL17, GNL3, AARS2, UGDH, NOP2, CROCC, PLEKHS1, RNF41, FAM162A, MYO1G, GPS1, ACSL1, COPS2, ZFHX3, CKB, STMN1, MTA2, PHF6, PPM1G, RNPS1, CTTN, TARBP2, CDKAL1, ELP3, SUMO1, USP9X, RBM39, TPM3, ACAA2, ALKBH4, CLPB, WDR3, AP3B1, HSP90AB1, TRIM3, RPS7, POFUT1, PLXNB2, HSP90AA1, NSUN5, IPO8, DDX60, COL12A1, ARPC1B, EBP, SAR1A, PDLIM5, PNPLA6, NME1, RNF5, IKBKB, PSMD2, NMT1, APRT, MYH14, PDIA4, TPD52L2, CTSZ, OPA1, ANP32B, EIF3B, YARS1, SEC61G, NDUFS2, XPO5, SLC27A4, MTA3, MRPS24, TMED10, KDM2A, TRIM33, IMPDH1, SLC33A1, EIF3K, SUCLG2, ZNF609, KANK2, ITPRID2, ROCK2, GLIPR2, GLUL, KPNB1, B4GALT1, LSM14B, CCDC127, TFAP4, TOMM70, YWHAH, RUNX1, MRPL48, NDUFA10, NXF1, MRPL3, ADPRHL1, SLC25A6, CPNE3, UNC45A, UMPS, AUP1, SEC24C, SPTBN2, YIF1B, FGF2, RPL13, SUCLA2, MYO5A, RACK1, PGK1, TRA2B, SF1, CAPRIN1, TUBA1B, ATP5F1D, MRPL50, PRKRA, MKS1, DNAJB11, IMPA2, ZC3H7A, LGALS3BP, R3HDM1, LIMA1, MSH6, NUCLEOLIN, RPL36, USP14, TOP3A, SHCBP1, PAFAH1B3, ADH5, ASNS, PEX14, AIMP1, NOP53, THRAP3, SNX33, LSM2, IMPDH2, OGA, AFG3L2, PUM3, PSMA3, SFXN3, ENDOG, KGD4, MGST2, TPM2, TMEM214, KPNA4, ERCC2, PPIL3, COL15A1, DLST, SMC3, SLAIN2, IDH3A, CORO2A, SRPRB, TM9SF2, MRPL9, NSF, TMEM205, GLG1, PFKFB2, PUS7, GSTK1, RDH11, SLC3A2, HDLBP, CSRP1, TJP2, TXNL1, UXT, YWHAE, LMAN1, PDRG1, ZNF593, COA7, FLOT1, TMX3, DNAJA2, OGDH, INPPL1, NFYC, DDX24, TEX14, RPS6KA4, TGM2, FLNB, SF3B1, DAPK3, S100A9, ACAP1, RPLP2, PSMD7, CDC5L, RAB13, MRPL12, CD55, CYBRD1, PFDN1, CTPS1, TBCB, ACO2, GET3, SNRNP70, RAI14, HLA-B, NHERF1, SAMHD1, CAND1, EXOSC4, TIMM8A, MCM2, CDA, HELZ, PARP2, MRPL46, PPP2R1A, HTATIP2, CKAP5, XPA, PRSS21, LONP1, PDIA6, MAZ, DIDO1, LSG1, SEC61B, GART, LMNA, MZT1, RAB35, SMARCB1, GANAB, EMD, MAPRE1, LRRFIP1, KIAA1671, GAPVD1, IFI16, HM13, NUP205, RPS13, KIF20A, GRPEL1, RAN, PNPT1, ATG9A, LEMD2, RPL5, SNX18, PSMA1, STAT1, WDR36, ZDHHC5, GNAS, CEP135, RAP1A, PPP1R12B, RBM25, HNRNPL, GOLGA2, DCTN1, GAK, FEN1, TUBB6, SLC39A7, COPS3, CNIH4, MRPS2, FBXO30, NCKAP1, RALB, DLD, PSMA2, GMDS, RHEB, OTUD6B, SMAD2, ARCN1, KPLCE, EIF3M, EIF4E2, SPCS2, SYNPO, FAF2, IDI1, NUP107, SNRNP40, PHB2, ITGA5, ECH1, FUS, ALDOA, DDX39A, AKAP8, EEF2, ALG3, SUN2, HSD17B12, RAD23B, RPS29, EHD4, WDR1, LONP2, AKR1D1, IK, ATP5MK, CALR, FASTKD4, DCTN4, FMNL2, STN1, SPR, BYSL, TWF1, NOL6, ATP5MF, RBM33, PRPF19, POLDIP2, TXLNA, EIF3E, SH3BP4, CAVIN1, PFKP, HSPBP1, TUBA4A, TMED2, PWP2, CAD, PLEKHA2, PPP1R18, SPECC1, SF3A3, PYCR1, PRPF6, ZNF91, MAEA, DDX23, HNRNPK, USP5, COPS4, PUM1, FNBP4, NT5E, TFAP2D, EIF4B, KCTD12, MTREX, ACTN1, POLDIP3, PCMT1, G6PD, TRAFD1, DPY30, FADS1, DAXX, ASCC1, EIF6, DHX15, WDR82, PARP12, DUT, DSC3, FTSJ3, AGK, BZW1, FBLL1, EIF4G3, LRRFIP2, CNPY2, FERMT2, ELAVL1, HYPK, DNAJC21, SLC25A11, IARS1, MRPL32, MYADM, UBR5, FARSB, NFS1, ARMCX3, CYCS, BANF1, MYH9, TRABD, SPTBN4, BAG5, PKP3, XPO1, COG3, CBX3, NOP56, KIF1C, DDX5, GMPS, PHB1, RPS17, RPL15, LDHB, MUC1, NUMA1, PKP2, POLR2E, LAMB1, LCLAT1, TRAPPC3, ABCF3, DNAJA1, GNE, RBM5, CAPZA1, TIGD6, EHD1, NUP210, PDCD5, MYO18A, PDE3A, KATNAL2, GPAT4, PFN1, SBSN, ADARB1, PPIC, PRDX6, CSTB, MRPL21, TXN, TFG, HADHA, RAD50, PRC1, RPL11, FNDC3A, NUDC, GALNT2, COTL1, YKT6, PHLDA2, RANBP3, DOCK7, DNAJB6, PFDN4, AHR, ZNF207, RANBP1, AIP, ZC3H14, HADH, PRMT5, KIF2C, DHRS7B, PABPC4, MRPL37, UQCRC1, C1orf35, DYNC1H1, KIF13B, SART3, MYO5C, RAB5A, GNB1L, TRIM32, IFI44, PDCD6IP, PCBP1, MAP7D3, DSC1, HTRA1, ARFIP1, RPA1, TRIP6, TNRC6A, FCRL2, HSPB8, TOMM22, EIF4G2, PACSIN3, GRSF1, HIBADH, UBA6, YLPM1, NAA50, WRAP73, DNAJB1, CAPG, PPIL1, SLTM, TTLL12, RPAP3, PRPF38B, HSP90B1, RBM14, CCT7, GPD2, DNM1L, STIP1, EIF4A3, EIF3J, VCL, LRRC47, CPSF1, DBNL, RPS11, WDR77, BAG2, EIF2S1, DHFR, NHP2, MPG, DHCR7, TRAF4, EXOSC2, NFAT5, FTSJ1, SAFB2, ACOT7, GATAD2A, MYOF, SEC24A, POLD2, NF2, TLN1, HMBOX1, RPL35A, ARHGAP1, SLC7A5, SACK1H, SLC25A12, CCT5, ATP6V1E1, OSBPL9, ANXA7, FLNA, SMTN, SSR1, CYSRT1, SHMT1, ERI1, PHLDA3, ESRRA, NCAPH2, ATP6V1C1, DIS3, LYAR, ESYT2, INA, RO60, CC2D1A, PPP1CC, MSH3, SUPT5H, CAP1, RSU1, CCT2, DNAJB4, SEC23A, TIMM44, SRPK1, MYO5B, SKIC3, AHCYL2, PSMA7, RBMS2, CASP8, ALDH3A2, RPL34, PGAM5, SARNP, PPP5C, WDR18, MRPL39, SRSF10, TOP3B, HERC2, SMC1A, FXR2, SEC24B, CMAS, LUC7L2, CPSF6, ATP5F1B, GSTM3, IMMT, GPC1, PML, COPB2, MRE11, HNRNPLL, KPNA1, AARS1, CYRIB, CBR1, RTCB, IDH1, RACGAP1, EDIL3, RPA2, TIMM8B, PAWR, MRPS17, YWHAZ, SDC2, MAPK1, TOPBP1, NUDT21, USP10, MTDH, SUN1, ACSL3, EPHX1, NKRF, AFG2A, SNX3, HMMR, BCLAF1, LIMCH1, CD2AP, MYO1C, PRPF8, SLC35E1, ABHD15, FKBP9, RPRD1B, LAMTOR1, B2M, NRDC, DCTN2, ATXN10, MBNL1, YBX3, DSTN, DIAPH1, EPB41L2, SLC25A10, NIBAN2, ATP5PD, ZC3H11A, UBXN1, COX4I1, PTDSS1, TRIM25, OAT, FBXW5, EZR, MCM5, MRPS27, SF3B2, RPS6, MRPL1, PPAN, ABLIM1, MYH10, EPPK1, UPF1, ARL3, PDCD11, EXOSC9, EEF1G, NRF1, IMP3, SLC30A1, PUF60, MRPS34, CPSF7, MAP7D2, COL7A1, MAP7, TFE3, NUP50, KIF7, SLC2A1, EIF3L, GPATCH4, HMGB2, PKP1, MYL9, SCD, RPS8, ALPL, PICALM, SMNDC1, ATP5PB, NDUFS7, TMEM33, NDUFS6, PGRMC2, HNRNPD, ALDH1B1, EBF2, CSRP2, PNP, LAMP1, ATP6V0D1, MAGT1, RPS5, STT3A, ACOX3, DNAJC11, LUZP1, ATL3, PIK3C2A, MYL6, ARHGEF2, ILF2, ZCCHC9, PLOD2, FMR1, GNA13, RPL7, THOC2, NDUFA9, ZC3HAV1, HARS1, EIF5B, MYO1E, NACA, SND1, COL5A1, SCFD1, HSD17B4, CLUH, GAR1, VAPB, SLC38A2, TRIM26, SNRPE, PDCD6, HSD17B10, ITPR3, TES, CDH13, ATXN2L, ECHDC1, CCDC86, LPL, FKBP10, LARS1, LASP1, COASY, YARS2, SCP2, HINT1, NCAPH, CENPV, NARS1, ELAC2, MRPS18B, DNAAF10, TUBGCP4, SMCHD1, HSPA4L, CCT3, DKC1, OLA1, S100A16, PHGDH, PLS3, CTNNBL1, PFKL, CYB5A, FLAD1, CHMP5, TUB, CHLSN, LMO7, RPP30, EIF3H, ELOA, CDSN, CNP, AGRN, ACADVL, RPL10A, VPS18, BAG6, ATP6V0C, UTP14A, SERPINB6, DSG1, PRDX4, NTPCR, CLINT1, ATIC, CEP170, HNRNPH1, ADAR, PTGFRN, CSE1L, GGH, GTPBP4, CARMIL1, MUC16, MTO1, SSR3, RPL19, MOV10, TBL3, MCM3, CDC27, NCAPD2, PFAS, ITPR1, TRA2A, CHMP2B, FAF1, ATP5PF, IRF2BP2, ITGA6, MRPS23, HAX1, ATP6V1G1, GOT2, YWHAB, P4HB, DDX6, RPL38, HERC5, MYO10, YME1L1, MLH1, IFIT1, PRKCSH, NAGK, SACK1D, DAD1, EEF1B2, ERP44, EIF3D, COMMD9, DOCK11, SHMT2, PSMA6, ECI1, GNG12, NUSAP1, CDC37, NUP43, DDX20, RPN1, CD59, DDX28, ISY1, SRSF4, RALY, COL8A1, SDHA, PBX1, RPS18, RIOX2, MRPL49, MSN, CEBPZ, QTRT1, SEC11A, HNRNPR, POLE3, H2AC21, UQCRC2, HACD3, CAT, SARS2, RBBP7, EIF2AK2, LACTB, LPCAT1, SPTLC1, PSMB5, PPFIA3, TFRC, RAB1A, HIGD1A, DYNC1LI2, ASCC3, VPS35, CPA1, COBL, RPL22, NASP, ECT2, ILF3, P4HA2, USO1, TOR4A, DDX1, NPM1, TRIM27, PRKCI, PRPF31, RMI1, LAMA5, KIAA1217, NELFE, RTRAF, PPP1R12A, NAP1L1, EPHA2, AHSA1, G3BP1, RBM12B, EARS2, RRP12, ATP5MG, CD44, GNB2, GFM1, ITGAV, NIFK, NUFIP2, ARF4, HNRNPC, BUD23, PSMD12, NT5DC2, LAMP2, ARL8B, ARG1, NTMT1, RPS28, RRS1, MYL6B, SLC39A14, RAB10, SMC2, BLOC1S2, TMOD1, CKMT1A, BUB3, ANKHD1, TAGLN2, DPYSL3, CTNND1, GPKOW, SYNE1, POLR2A, ZNF281, FSCN1, HADHB, PMPCA, HNRNPH2, EXOSC3, PPFIA1, SLC25A1, TXNDC12, UTP18, RAB1B, TRIO, UFL1, HNRNPUL1, ATP6AP2, LRRC7, ENG, TAGLN, DNAJC10, EPB41L1, IGF2R, NES, COPA, GPN1, EIF4G1, PTRH2, PITPNC1, P4HA1, PLA2G4A, RBM8A, SIGMAR1, KRT6B, TOMM40, KTN1, LARP4B, AP2S1, HSPA14, H1-2, CHMP1A, EDF1, PSMD11, CSDE1, FLOT2, TRAF7, AP2M1, THEM6, CLTC, BNC2, ABCF1, CLNS1A, TSR1, PSME3, GATAD2B, SRRM2, PRDX1, MIA3, MAP1B, ANP32A, EIF3A, MLF2, TBCE, DBT, RPL18A, AK2, MRPL19, SMN1, ANKRD17, TRIP13, H1-4, CLTB, CRIP1, LPCAT3, SFPQ, RPS9, ANXA5, CDC73, TBCA, ARHGAP17, TBC1D15
